Gene lists read by software from the paper's tables and supplementary files (Rummagene). Names were converted to human gene symbols, whatever the organism studied; row order is not kept.

Genes (59): PLEC, UQCRC1, UQCRQ, MPI, SLC25A5, NDUFA7, ATP5PB, CEND1, SLC12A5, PGM2L1, INPP1, SLC25A3, PSMC3, ADAM22, BDH2, SLC25A12, COX5B, BLVRA, NDUFA8, SLC6A1, SLC25A4, GSTM3, UQCRH, APOA1, NDUFS5, COX6B1, ATP5MG, ATP1B2, ATP5F1D, CORO1C, NDUFV1, HAPLN4, SLC1A2, COX4I1, ATP5PD, UQCRB, KCNA2, PEA15, ACAA1, SLC25A6, GNG3, NDUFA5, COXFA4, SFXN1, DPYSL4, ATP5PF, KGD4, PTPN11, FERMT2, MAP7D1, CISD1, ALDH1L1, CRIP2, COX5A, ATP5MK, ENDOD1, PCYOX1, FHL1, UQCRFS1
Column: Table_2.docx-0-GMLs_Up-regulated_proteins_1
Caption: whereas more than half (66%) of the significantly downregulated proteins were expressed by neurons (**Supplementary Table 2**)  Click here for additional data file

Genes (1171): NAPB, STMN1, FAM162A, HOPX, HSPA6, SEPTIN5, ANP32A, PPP1CC, NAPA, PPA1, PPP1R1B, RPL27, SYN2, HSPH1, AHCYL2, RPL12, YWHAZ, HAPLN2, CTNND2, CLTCL1, OPCML, VDAC3, SOD2, UBQLN1, NAP1L4, STX7, ABAT, CCT7, OGDH, PRRT2, FNTA, NDUFS7, NME1, TUBB2A, DBI, SLC44A1, ATP6V1B2, RAB5B, CRYM, MAP1A, MAP2, ATP6V1A, TUBA8, PTMA, ENOPH1, RGS7, ISOC2, TUBB, DBN1, SLC1A2, DNPH1, NPTX1, ATP6V0A1, ADO, RPL18A, LGI1, ATP5PO, AP2M1, ENPP6, GNG2, YWHAQ, FKBP4, LMNB2, ILF2, SYNCRIP, SEPTIN4, NIPSNAP3A, SERPINA3, FSCN1, CALB2, EPN1, DCTN2, SORD, SLC1A4, GFAP, HSPA2, GPX1, GPM6A, SYT7, SOD1, MAT2A, ANXA1, PSMB5, ACTR3B, HDGFL3, FLOT1, ATP1A2, GNAI2, CCT6A, PDXK, CYFIP2, SRP14, DARS1, ACAA1, GNAQ, RAB3A, RPL6, WARS1, HEBP1, IAH1, SIRT2, HPCAL1, NIPSNAP2, RAP1B, PIR, HSPB1, FAHD1, SFPQ, DYNC1LI1, PGLS, TPR, HNRNPA2B1, HNRNPA3, SLC4A4, CYB5B, RPL11, MAL2, NCKAP1, GAP43, GNG3, APOD, PHPT1, HAPLN1, SPTAN1, UQCRH, RAC1, HSPA1B, COX6A1, ILF3, PDCD6IP, SELENBP1, CAMK2A, CAP1, GLTP, CLTB, DYNLL2, TMSB10, NDUFA13, ATOX1, HNRNPM, GATD3, ATP6V1G2, EEF1E1, SEPTIN9, FGA, ENO2, GAPDH, XPNPEP1, ADAM23, ANXA6, CARS1, PTPN11, ADH5, CBR3, VAT1, RPL13A, NHERF1, HNRNPH1, ATP6V1E1, GNB2, FLNA, PA2G4, MARCKS, SLC25A11, TMT1A, ATP6V0D2, ACAA2, OPA1, DECR1, ATP5MG, PAFAH1B2, SUMO2, VTA1, CTTN, RAB1B, GNPDA1, PDHB, PLP1, ADD1, STMN2, UBE2O, RPN2, RPL18, CYRIB, PDIA3, DYNC1LI2, PNPO, GLOD4, TMOD2, ARPC5L, STRAP, HBB, AHCY, ENO1, RPS16, COX5A, UGP2, ALDH6A1, CSNK2A1, OMG, TPM4, ARL8B, HSD17B12, CNTNAP2, WDR37, SYPL1, DLD, CAMK2G, NUDT3, FN3KRP, DLG2, PVALB, CANX, RPL17, RPS3A, AK3, TUBB4A, PRDX2, CLTC, HACD3, ME1, PDIA6, RPN1, LDHA, ACTR3, SNAP91, GDI1, MAP4, PDHA1, MAP1B, HADHA, ROGDI, LTA4H, FTH1, GNB4, ENSA, ASRGL1, HIBADH, PDCD5, DNAJC6, DYNC1I1, INPP1, EEF1B2, ACSL6, NARS1, NDUFS3, SCARB2, NAP1L1, ARPC2, HPRT1, RAB11B, UBA1, ACTB, TF, CA1, NDUFB11, YWHAG, RAB8B, PLS3, HADHB, TOM1, YWHAB, MAT2B, LHPP, IGSF8, NCEH1, RTN3, S100A13, KIF5C, ATP6V0D1, SKP1, CLSTN1, DNM1L, HSP90AA1, FARSB, TUBB2B, ETFB, PFKP, RAD23B, ATP5MF, ATP5F1D, ALDH5A1, GPD1L, PRKACG, PPP3R1, PAICS, C1QBP, GATM, AGL, ACO1, SUGT1, ICAM5, ARPC4, NEGR1, HSPE1, PCYOX1, LANCL1, CADM2, PSD3, IQSEC1, QDPR, AMPH, SH3GLB1, NDUFV2, ARRB1, GPHN, RAB4B, AHCYL1, CNDP2, UBE2V1, MAPK1, NEDD8, MAPRE1, DLST, CCT5, SERBP1, TOMM22, CRYZ, CCT8, PRDX5, GOT1, AKR7A2, MYADM, SET, RPL4, ERP29, EPN3, SEPTIN8, RUFY3, PITPNA, LSAMP, CFL1, STX1B, TRIM2, MTAP, VBP1, TPI1, RAB7A, VGF, NPEPPS, PPM1H, EFHD2, SEPTIN6, RPL13, CCT2, FKBP1A, DCLK1, SYNGR3, NSF, GPI, VAT1L, PRDX1, UBA52, DNAJC5, FGG, TPD52, SLC2A1, EPB41L1, RAP2A, H4C1, KBTBD11, RAB14, PACSIN1, HRAS, DPP6, BASP1, GNAO1, CS, SYNJ1, NDUFA8, PPP2R5E, ME2, TMSB4X, ANXA11, CPLX2, SGIP1, THY1, ACOT7, OTUB1, HNRNPR, VCAN, ACTR1A, EIF5A, GANAB, MPST, PALM, DCLK2, GLO1, ARPP19, ERP44, NDUFS1, TXN, ME3, HEPACAM, MAPRE2, PTGDS, SH3BGRL3, FERMT2, GNG7, SLC8A2, SLC3A2, PGD, NRGN, SYNGR1, MAP7D1, RAB21, H1-0, ATP5F1A, APOA1, VDAC1, CAB39, PPP3CB, LAP3, SH3GL2, AKAP5, SYN3, ATP5PD, PCBP2, ETFA, PABPC1, RDX, GLRX, PCCA, TAGLN3, PSMB6, APOE, MAOB, PPP1R7, UQCRC2, CHL1, ACP1, RPS4X, UQCRB, SNCG, PLPP3, TPPP, KIF2A, CUL3, CCT4, DCPH1, APMAP, CKB, ABRACL, PPP2R2A, IMMT, CAST, PFKL, BRK1, TST, KCNA2, RAB6B, FBXO2, ALDOA, DPYSL3, HADH, LSM5, CACNA2D1, RPS3, LRRC47, CPNE6, YWHAE, PPM1A, RPSA, PFN2, SLC6A17, FABP7, UBE2K, VAMP1, HSPA4, NCAN, ATP6AP1, PREPL, ATP8A1, ATP1B1, RAB18, AP2A2, ALYREF, NPM2, ARL6IP5, ECH1, ALDH1A1, TNR, PTPA, SSBP1, STIP1, H1-4, NDUFB3, SLC25A5, PTPRZ1, ATP6V1F, RPL10, DSTN, BCAN, TUBA4A, PRKACB, DPYSL2, KCTD12, IDH1, CD99L2, CD200, SPARCL1, MT-CO2, TLN1, CORO1A, PSME1, ACTR2, ACAT1, CNRIP1, PCMT1, PLLP, BDH2, MOG, COX6C, FAU, HINT3, DNM1, SDHB, CD47, DNM2, PITHD1, CDC37, GLUL, PPA2, RPL7A, G6PD, SYT1, SEPTIN11, BDH1, TXNL1, NNT, LETM1, SH3GLB2, HAPLN4, SYP, EPB41L2, PFDN2, PPP2R1A, NDUFS5, GPR37L1, PSMC3, GNG4, NDUFC2, CAND1, RALA, APOO, SYN1, SFN, RPS10, GSTP1, ISOC1, H2BC13, PCBP1, ATP5ME, AHNAK, S100A1, ACOT9, APEH, CMPK1, ALDH4A1, PEX19, RAB3D, ATP5F1C, ATIC, ABI2, DDX39B, ADD3, RPS7, ERH, MYL6, PRKAR2A, SEPTIN7, MIF, WASF3, PAFAH1B1, CHGA, RPS13, PHB1, GNAI1, NDUFA5, SNCB, ERLIN2, IDH2, RPH3A, MYO5A, H3-3A, NECAP1, SPR, EPB41L3, SCRN1, NSFL1C, CAPZB, CFL2, STX1A, SULT4A1, REEP5, SLC25A4, HDDC3, PHYHIPL, PSMC6, EEF2, SDHA, HDHD2, TXNDC17, RPS25, TWF2, SLC6A1, AKAP12, PYGM, ALDH9A1, HSPA9, NDRG2, GSTM3, FUS, SPTBN2, GNAS, IST1, GNB5, ACLY, PSAP, NADK2, PSMD1, H2AC14, IVD, NAPG, RAB3C, ANXA2, PRPS1, MAP6, RTN4, ACTN1, RPLP2, FASN, ARHGDIA, RAB6A, ACTN2, SLC7A5, MAP2K1, TPM1, VSNL1, GATD1, NDUFA2, EPHX1, MAG, RPLP1, ETFDH, AUH, RPS20, MGLL, CYCS, BIN1, AP1B1, ADRM1, PFDN6, OXCT1, CEND1, EEF1D, ATP6V1D, CLASP2, MAPRE3, NPM1, UBE2N, HINT1, LRRC57, WDR7, ACTG1, AARS1, PSMB2, PCSK1N, RPS9, RPL7, RAB2A, HIBCH, RNH1, PEPD, CD81, YWHAH, HNRNPC, GYG1, ORM1, ALCAM, ATXN10, ESYT1, PTGES2, FGB, PGK1, CD82, NDRG3, MACROH2A1, HNRNPK, USP14, NDUFS8, PGM2, SPTBN1, RAB17, GSS, HSP90B1, HAGH, NFASC, ALDOC, ARPC3, SCAMP1, ATP1B2, MPI, SRI, CLDN11, ARL3, VAPB, SLC17A7, PRPSAP2, SNRPD1, MDH2, TPD52L2, CRMP1, ACADM, ATP6V1C1, GPD2, PSMA7, CRIP2, ABHD10, NDUFB4, HNRNPD, SERPINA1, PON2, MBP, CISD1, STX12, SNAP25, DIRAS2, DDAH1, PHGDH, PAFAH1B3, CTSD, SFXN1, NDUFS2, PPT1, KRAS, PPP3CA, VDAC2, AP2B1, LDHB, CRK, EIF1B, PFDN5, RAN, LMNA, VAPA, COTL1, GABARAPL2, FKBP3, TOM1L2, GPS1, RPL23A, PADI2, DDB1, PCDH1, RPS18, DCXR, PKM, ATP1A3, H2AZ2, DDT, UQCR11, SNCA, IRGQ, GSTO1, PFDN4, TUBB4B, CHORDC1, ECI1, ALDH1L1, PAK1, SDCBP, PHB2, PGAM1, RPS2, CADM1, NDUFB8, TMEM65, CD9, GMFB, TPPP3, HSD17B4, PLCB1, WASL, GPM6B, TUBB3, CADM4, MTPN, PSME2, SH3GL3, NDUFB10, PSMC4, NIPSNAP1, GLUD1, CPLX1, COPS4, SLC12A5, WDR1, PSMF1, PEA15, MTCH2, RPS19, UBE2L3, COXFA4, AP2S1, FABP3, GNB1, NCDN, AGT, FIS1, SLC4A10, NCS1, RBMX, DOK3, DLAT, UQCR10, SCG2, GDA, HSP90AB1, VIM, RACK1, NDUFS4, HSDL1, FXYD6, RPS5, MAP1LC3B, NEFH, GDI2, CPNE5, TARS1, HSPA5, COPS3, LGALS3, PPIB, ACTR1B, SLC1A3, CRKL, FARSA, EZR, CDC42, CRYL1, A2M, STXBP1, NDUFV1, B2M, ANXA5, VPS29, OXR1, PREP, GJA1, PBXIP1, AAK1, GDAP1, S100B, SLC2A14, ACAT2, IPO5, SEPTIN3, ARF4, PSMA6, TPM3, EHD3, NDRG4, GRB2, CD59, CALM3, WASF1, PRKCB, SH3BGRL2, HSPA4L, KCNAB2, MT-CYB, TAGLN2, PDHX, PRDX6, CDH13, FGF1, NME2, CNTNAP1, PRKCSH, AQP4, MAPK3, IDH3B, CUTA, FKBP2, NPTN, ACADVL, ATP5MK, GABRG2, NAXD, NEFM, FLOT2, UCHL1, RAP1GDS1, SYNPO, PLEC, SLC25A3, PRKACA, VPS51, ADD2, EEF1A2, CSRP1, RPS23, TALDO1, P4HB, PRMT5, NTM, IDH3G, MGST3, GNAZ, GDAP1L1, COX5B, NCALD, ACO2, DNAJA2, TUBA1A, AHSA1, HPCA, GSN, RPL9, DLG1, FAHD2A, TCP1, SV2A, CADM3, ATP6V1H, RAB10, PSMA4, CTNNA2, CNN3, DPY30, APOA2, PSAT1, AGK, BLMH, RTN1, PSMA3, RCN2, ACTA1, LANCL2, GOT2, TOMM70, MDH1, CBR1, PICALM, GRHPR, RAP2B, MT-ATP6, CCT3, TBC1D24, SVIP, CAPZA2, SLC44A2, PGM2L1, PHYHIP, ALDH7A1, ALAD, EIF4A2, ERO1A, PYGB, SIRPA, AKR1A1, CTSB, DPYSL5, HINT2, FGF12, PFKM, ATP1A1, MYH10, ARPC1A, PRXL2A, TFG, FABP5, TPP1, PSPC1, SV2B, HYOU1, TOLLIP, PEBP1, SLC25A12, HBA1, PSMA5, VAC14, CPE, NCAM1, DIRAS1, NDUFS6, CSTB, GPX4, CAPZA1, MTURN, SURF4, PRDX3, CKMT1A, IDH3A, TKT, COPS8, EPDR1, UQCRC1, TBCA, CYC1, PLCD1, STAM, COX4I1, COX6B1, INA, NDUFA12, NUCLEOLIN, YARS1, PRKAR2B, DNAJA1, ANXA7, SLC25A13, GSR, VAMP2, NT5C, ECHS1, HNRNPU, L1CAM, EEF1G, RPLP0, MYH9, NEFL, MSN, AKR1B1, ATP5PF, GSTM2, OSBPL1A, CTBP1, ENDOD1, ATP2B1, NDUFA10, CA2, ATP1B3, PSMA2, RPS17, COX7A2, SLC25A22, RAB5C, IMPA1, LGALS1, FTL, CRYAB, RPS12, DYNC1H1, MYL12A, PSMD2, VCL, APP, AP2A1, PTGES3, PCCB, HSPA12A, DMXL2, RHOB, BLVRA, ADAM22, BSN, TIMM13, SLC25A6, VCP, PARK7, HK1, DPP10, CDS2, FH, SCAMP5, TTYH1, PFN1, HSDL2, CLU, DYNLRB1, BCL2L13, TSC22D1, ATP2B2, RPL15, ATP2A2, NRCAM, USP5, HBD, SCCPDH, EIF3J, PPP2CA, CORO1C, HNRNPL, NAXE, MAPT, RHOA, LAMP2, ASAH1, SORBS1, PURA, MAOA, CAPN1, NDUFA6, DPYSL4, GET3, HSPA12B, FAT3, ESD, MBLAC2, PDXP, NDUFA9, DCTN1, HP, ACTN4, DKK3, GSTM1, PDCD6, HSPD1, BSG, CNP, OLA1, CTNNB1, IGSF21, TMEM33, VPS35, ALDH2, AP3D1, CAP2, NECTIN1, RIDA, ARF1, GSK3A, ATP5PB, LGALSL, CST3, GNG10, FHL1, CAPN2, PRCP, PSMA1, RPL14, CYB5R3, SYNPR, AK1, SLC24A2, UQCRQ, CAMK2D, DMTN, CAMKV, TUBA1B, CLTA, ATP5F1B, ATP2B4, BLVRB, LASP1, CDH2, ATL1, NDUFA7, CAPNS1, COX7A2L, SH3BGRL, CACYBP, RPS8, ATP2B3, KPNB1, ST13, CALR, HSPA8, NCAM2, PGM1, CNTN1, H2BC21, KGD4, ANK2, UQCRFS1, TMEM50B, AIFM1, HMGB1, PPIA
Column: Data_Sheet_4.xlsx-Sheet1-Unnamed_2
Caption: significantly upregulated and 40 downregulated proteins, respectively, in GMLs (P < 0.05, Figure 5A, **Supplementary File 4**)  Click here for additional data file

Genes (6): CORO1C, MAP7D1, ACAA1, PLEC, PSMC3, APOA1
Column: Data_Sheet_6.xlsx-Up_cellular_component-Unnamed_6
Caption: (GO: 0022904), and oxidative phosphorylation (GO: 0006119) were among the downregulated proteins (1, 36) (**Supplementary File 6**)  Click here for additional data file

Genes (17): PGM2L1, DPYSL4, APOA1, BLVRA, MPI, CORO1C, FERMT2, FHL1, ACAA1, INPP1, BDH2, PSMC3, GSTM3, PLEC, PEA15, ALDH1L1, PTPN11
Column: Data_Sheet_6.xlsx-Up_Biological_Process-Unnamed_6
Caption: (GO: 0022904), and oxidative phosphorylation (GO: 0006119) were among the downregulated proteins (1, 36) (**Supplementary File 6**)  Click here for additional data file

Genes (778): RAN, ABAT, CCT3, NT5C, GNG12, LANCL2, ANXA11, PRDX2, SELENBP1, DECR1, RTN3, OTUB1, DLST, PITPNA, OXCT1, NADK2, S100A1, ILF2, HDHD2, PSMA6, AMPH, SRSF3, FAHD2A, GMFB, PRDX5, AP2M1, CUTA, ATIC, CAMK2A, FASN, GSTM2, NAPB, MPI, VDAC1, CMBL, SH3BGRL2, KPNB1, RHOG, AP2A1, TALDO1, MAP1A, GNB1, TSN, RPS3, PTPRZ1, TF, UBA1, YARS1, ATP2B1, CACYBP, QDPR, CYB5R3, EIF4A2, PFDN5, GSTP1, ACTR1A, STXBP1, ARL3, DBI, PPP1CB, PSMD2, NAXD, TPP1, ABHD10, EPN1, HSPH1, PAK1, PRKAR1A, APOD, TRIM2, GNPDA1, PPP2CA, NEFL, DYNC1LI2, NHERF1, GANAB, STRAP, CRYAB, ACAT2, BLVRB, IDH1, RPS10, MT-CO2, CDC37, GSN, ENO1, SERPINA1, ETFB, SKP1, GSR, CMPK1, PADI2, SERPINA3, USP5, TTYH1, PDCD6, SLC1A2, CA1, CORO1C, DPYSL5, ALDH7A1, TMSB4X, APEH, TNR, EPHX1, OGDH, TPD52L2, RALA, S100B, CLIC4, YWHAZ, AKAP12, NSF, DPP3, ASRGL1, GABARAPL2, TAGLN2, NCAM1, CAT, WDR1, CLTB, EEF2, HAPLN2, PLP1, UBA52, PPIA, KTN1, FTH1, YWHAB, OLA1, BASP1, ANXA6, EFHD2, GPD1, MYH9, AP2A2, PLCD1, RPS4X, RAP1GDS1, PGM2L1, FAH, PFN1, VPS35, TUBB2A, SOD2, PPP2R2A, ANXA2, CACNA2D1, OPCML, RAB2A, KCTD12, WARS1, RPL7, CDH2, MYH10, ACAA2, PIP4K2A, RPS12, PSMC3, EEF1A2, HSPA8, PGK1, C1QBP, ATP5F1C, PSMA1, PCBP1, SCRN1, AKR1A1, DNM1L, FABP5, CBR1, HSPA12A, ATP5F1B, HSP90B1, ALDH1A1, ARF1, ADIRF, CCT8, PHYHIPL, G6PD, ERH, DPYSL2, SEPTIN7, RPS18, COMT, ORM1, HMGB1, HEPACAM, MAG, CADM3, CRYL1, SNAP25, SNCA, IAH1, ATP6V1C1, FGF1, GDI2, PPA2, FABP7, RPLP2, NTM, LHPP, GATM, PPP3CA, MAPRE1, CPPED1, ASS1, NPEPPS, PRKACB, ENOPH1, DCLK2, OMG, ATP6V1B2, PLS3, HSPA2, RTN1, YWHAG, GLUL, RAB6A, MAP2, PRKAR2A, VCAN, SYNJ1, ATP5PD, LGALS3BP, ACYP2, LMNA, PFKP, SNAP91, CCT7, RHOB, ERMN, CAPN2, CALM3, RPS7, ARPC4, H1-4, A2M, PREPL, TPPP, NDUFS1, EHD3, LAP3, ATP1A3, SLC25A5, DLD, MDH2, EIF5A, ATL1, PPP2R1A, PEA15, TUBA1A, FHL1, ANXA7, LMNB2, SEPTIN8, MAPK3, MAPK1, ADD3, PDIA6, HPCAL1, RAB7A, HP, IDH3A, NPM2, HSPB1, CCT4, GPX1, TOMM70, TXN, CD44, CNTNAP1, THY1, ITGB1, HADH, DBN1, SEPTIN4, OSBPL1A, MARCKS, CPNE3, H2BC21, CNDP1, SIRPA, NAPG, DDAH1, PNP, COTL1, HINT3, RPLP1, NCAN, ALDH4A1, GNAO1, CTSD, DPYSL4, RAB6B, SORBS1, CTNND2, HAGH, AHCYL1, PABPC1, CKMT1A, PCSK1N, PFKM, RAD23B, MSN, HIBADH, ANLN, EEF1G, VIM, STX1A, DPYSL3, HSPE1, SH3GLB2, PEPD, PTGDS, MAP6, PGAM1, ATP6V1A, PLEC, NME2, TUBB4B, CUL3, PKM, HINT1, GSTO1, EPB41L2, SLC25A4, DCTN2, VCL, AKR7A2, CTSB, APOE, NRCAM, NPTN, FABP3, PLIN3, GLOD4, GET3, ECH1, YWHAE, GLO1, NUTF2, CD9, CFL1, ALDH1L1, RPSA, PPP1R7, PSME1, GNAI2, HBB, ENPP6, VAT1, EZR, PREP, GDI1, PPA1, PSAP, GPR37L1, CCT2, FSCN1, STX1B, TXNL1, RPS16, PAFAH1B2, ARPC2, AQP4, TPM4, PRDX6, ATP1A2, CA2, FGA, HADHB, UQCRC1, GPM6A, AARS1, STIP1, CRK, GNG7, RO60, ARPC3, HSPA9, TUBB, ALDOA, MAT2B, DNAJC6, GLUD1, ALDH5A1, GNA13, RAB10, RAB11B, HYOU1, CNRIP1, FNTA, CYRIB, STAM, ESYT1, CAPN1, DDAH2, CCT5, MAPT, PCMT1, ACAT1, RHOA, VSNL1, NCDN, UBE2L3, PGLS, HBA1, NAP1L4, HNRNPK, CAP1, FLNA, RPL7A, USP14, CLASP1, PLCB1, AHNAK2, MAOB, ATP1B2, RAB18, SYNCRIP, CTNNA2, MACROH2A1, SEPTIN9, ADD1, TSC22D1, ATP5MG, PGM2, DYNC1H1, PYGB, SYN1, SRM, PDHB, ERP29, GRHPR, HSP90AA1, LAMP2, BCAN, GOT2, KIF5C, TNC, PACSIN1, ALAD, ATP5PB, SLC44A2, RUFY3, PNPO, AQP1, LGALSL, MDH1, ATP2A2, PFN2, RAC1, CSRP1, ASAH1, MAP2K1, ETFA, ANXA5, PAFAH1B1, H3-3A, COPS4, PCBD1, DLAT, MBP, PSMA5, SET, CALR, UBE2N, CARS1, PYGM, DCTN1, PRDX3, RPS5, PHGDH, RAP2A, GOT1, FERMT2, TPI1, PRKCSH, AHNAK, HPRT1, PITHD1, FGG, PRPS1, GNAS, DSTN, H2AC14, CADM4, PGM1, MAT2A, NAXE, FGB, PAICS, CRYM, SH3BGRL, NUCLEOLIN, INA, NDRG2, ADD2, PHPT1, XPNPEP1, PCBP2, HNRNPA2B1, SLC1A3, CANX, SDHA, ENO2, SRI, ARRB1, TUBB3, UBQLN1, C3, TMOD2, NDUFV1, HSPA1B, SOD1, HPX, NAP1L1, TUBA1B, GPI, CNTN2, PSMA7, ATP6V1F, CORO1A, NQO2, CALB2, SNCG, CAPZA2, S100A13, NRGN, CDC42, CRKL, MOG, COX6B1, LDHA, FH, ATP6V1H, CD81, SIRT2, SLC2A1, CTNNB1, CHL1, HSPD1, PPP3R1, ISOC1, LDHB, FBXO2, SRP14, PRRT2, TXNDC17, PTGR2, ST13, CADM2, ALDH6A1, ME3, GFAP, SLC44A1, MAPRE3, HSD17B12, PURA, FARSB, NIPSNAP3A, ACAA1, ALCAM, MAP1B, ATP1A1, RAB1B, IGSF8, SNCB, LSAMP, RPLP0, APOA1, HSPA5, NAPA, ACOT7, FTL, ACTB, HADHA, ATP5F1D, YWHAH, RTN4, CSTB, GNAQ, IPO5, PTPN11, ENPP2, CAST, CD99L2, TPM1, PGD, UCHL1, BCAS1, NAMPT, BIN1, SPTAN1, NCALD, PDXP, CRMP1, CRYZ, MAP4, GM2A, ALDOC, PGRMC1, ACTN1, CFL2, CKB, PDCD5, EIF3J, HEBP1, PDXK, PSAT1, PTPA, MPST, CNTN1, SORD, DMTN, ECHS1, ACTN4, YWHAQ, TPD52, RAB3A, ACO1, AP1B1, PPIB, HBD, EPDR1, VAPA, PSMA2, C4A, NEFH, NDUFV2, AKR1B1, TAGLN3, SPP1, IMPA1, DNPH1, GSS, PDE1B, CAPZB, ADH5, MYL6, MAPRE2, APMAP, CD59, TLN1, PFDN6, CNN3, AGT, FKBP4, ARPC1A, CAPNS1, NAGK, ME2, HNRNPU, ATP5F1A, ACLY, PSMB2, LASP1, ARHGDIA, EEF1D, OXR1, DNM1, NCAM2, SEPTIN3, RDX, KYAT1, SH3GL2, LRRC47, ENDOD1, RPL4, RAP1A, ACTR3, SH3BGRL3, ATP5PO, CAPZA1, TPM3, SEPTIN11, CAB39, FKBP3, CAND1, GDA, CNP, RPL18, P4HB, KRAS, PDIA3, CP, GRB2, LZIC, TUBB4A, IGL, DDT, NDUFA5, IDH2, DCLK1, BLVRA, DDB1, DARS1, TCP1, CYCS, GAP43, CLTA, VDAC2, IST1, H2BC13, RNH1, CAP2, CCT6A, NARS1, RANBP1, PARK7, MTAP, CLU, ATP1B1, TKT, RAB21, RPL12, AHCY, GSTM3, GATD3, HK1, LGALS1, ACO2, RIDA, TPPP3, SLC3A2, PRDX1, EPB41L3, PFDN2, RAB5B, ATP6V1D, HSPA4, GNAI1, GLTP, PEBP1, ANXA1, SLC1A4, H2AZ2, TUBA4A, SPTBN1, CS, PALM, H4C1, LANCL1, CLTC, RPS9, UGP2, ANK2, AK1, CYB5R2, VAMP2, ESD, VCP, ATP6V1E1, RPS13, HNRNPD, FMNL2, CYFIP2, CLIC1, SERPINB6, NFASC, STMN1, UQCRC2, RPL6, DYNLRB1, ME1, ALDH2, NEFM, IRGQ, LTA4H, ANP32A, ALDH9A1, GAPDH, RAB14, HSP90AB1, AP2B1, HNRNPH1, PDCD6IP
Column: Data_Sheet_1.xlsx-Sheet1-Unnamed_2
Caption: and mapped to 786 unique gene symbols across the 17 samples (NAWM-8 and WML-9) (**Supplementary File 1**)  Click here for additional data file

Genes (223): NPTN, CAMK2A, UQCRC2, TKT, PDE1B, SOD1, ATP5PB, ATP1B1, STX1B, NDUFV1, DDAH2, SNAP25, ENPP6, PREP, SLC1A2, CNTN2, NUTF2, SLC25A4, ACTN1, SERPINB6, STAM, BCAS1, CAP2, RAD23B, ATP1A2, DNM1L, SLC25A5, SCRN1, CBR1, SH3GLB2, CADM4, GM2A, MAT2B, NSF, PFKM, RHOB, IDH3A, FNTA, LHPP, MAOB, ENPP2, SNAP91, ANLN, OMG, LGALS3BP, TF, CRKL, HAPLN2, CKMT1A, MYH9, GNPDA1, NCDN, MAP4, PPP1CB, BCAN, RHOA, PRRT2, PLS3, STXBP1, TNR, CFL2, ATP5MG, ATP2B1, NAPB, S100B, ALCAM, TUBB3, CDC42, ACTR1A, SLC1A4, ATP5F1D, NDUFS1, ATP5F1A, NDUFV2, RHOG, SLC1A3, SRSF3, LZIC, ATP5PD, ERMN, ATP2A2, TRIM2, ALAD, PEA15, ATP1A1, CTNNA2, FGF1, CAND1, TPPP, AP2A1, CYRIB, FTH1, SRP14, APMAP, GRHPR, VAMP2, HSPA2, PABPC1, ANXA11, RAP1A, CYFIP2, DYNLRB1, HSPA12A, HINT1, PAFAH1B1, SRI, HEBP1, HK1, CD99L2, PFDN2, MAG, CLIC4, CPPED1, SYN1, IAH1, RALA, HSPB1, FARSB, NPM2, RNH1, RAC1, UCHL1, GPM6A, AP2A2, DCTN2, GATM, VDAC1, ANP32A, NUCLEOLIN, PEBP1, PFDN5, AP2M1, ATP5PO, CRK, ESD, DPYSL5, CUTA, S100A13, KYAT1, LAMP2, CLU, DPYSL2, RDX, PCSK1N, PLIN3, PIP4K2A, CLTA, MT-CO2, CYB5R2, RAB21, VCAN, PCBP1, ATP5F1B, UQCRC1, YWHAQ, ACAT2, QDPR, TALDO1, TOMM70, ALDH1A1, UBE2L3, GLO1, TNC, SEPTIN11, NAPG, ARHGDIA, NDUFA5, RAB3A, STX1A, HNRNPD, GFAP, SET, CAP1, APOE, ATP1B2, SIRT2, CYB5R3, CNDP1, MAP2, BIN1, PSAP, SEPTIN3, SIRPA, GSN, OPCML, AHCY, ATP1A3, CACNA2D1, SH3GL2, DLST, CSRP1, NAPA, SLC2A1, ANK2, DLAT, EHD3, EEF1A2, SLC3A2, NME2, ENOPH1, PFDN6, ANXA7, VDAC2, FSCN1, TPI1, STMN1, PFN1, PURA, CD9, PPIA, AP2B1, ST13, CA2, HYOU1, HEPACAM, GLTP, PFKP, CS, CYCS, ATP5F1C, ENDOD1, SDHA, GNAO1
Column: Table_1.docx-0-WMLs_Up-regulated_proteins_1
Caption: of upregulated proteins were mapped to neuronal/axonal origin (57%) and astrocytes (30%) (Figures 2D,E, **Supplementary Table 1**)  Click here for additional data file

Genes (13): NDUFA5, ATP5PD, ATP1B2, UQCRC1, ENDOD1, NDUFV1, ATP5F1D, SLC25A5, SLC1A2, ATP5MG, PEA15, SLC25A4, ATP5PB
Column: fneur-12-779003.nxml--Unnamed_1
Caption: and GMLs, we found 13 similar proteins between the two lesion types (Figure 5C, **Table 2**)  List of common significantly differentially expressed proteins between white matter and gray matter proteomesSLC25A4SLC25A5ATP5F1NDUFA5SLC1A2NDUFV1ATP5HUQCRC1ATP5LATP5DATP1B2ENDOD1PEA15

Paper: PMC8740228
